Paper: PMC9444106
Source: Rummagene, which extracts columns of genes from supplementary tables. Genes are given as human symbols even where the study used another organism, and not in the table's order.

Column: 12967_2022_Article_3599.nxml--Type
Caption: factors are upregulated and under disease conditions, such as malignancy [81], sepsis [82], thrombocytopenia [8**3**]  List of different cellular surface markers according to origin and functionPMPsCD61CD42aCD42bCD62PPAC1CD63CD40LEMPsCD62ECD105CD144CD31CD146CD106CD51TMPsEpCAMCD147MMPsCD11cCD14CD64CD16CD32LMPsCD56CD45
Genes (16): PTPRC, CD14, BSG, PECAM1, CDH5, VCAM1, NCAM1, ITGB3, CD40LG, CD63, SELE, SELP, ITGAV, MCAM, GP9, FCGR1A
